Paper: PMC4701994
Gene lists read by software from the paper's tables and supplementary files (Rummagene). Names were converted to human gene symbols, whatever the organism studied; row order is not kept.

Column: bjc2015397a.nxml--ABL1
Caption: hot spots of 48 tumour-relevant genes, were used to capture the regions of interest (**Table 2**)  Genes included in the TruSeq Amplicon-Cancer Panel (Illumina)FGFR2IDH1MPLRB1VHL
Genes (5): CSF1R, JAK2, NOTCH1, RET, FGFR3

Column: bjc2015397a.nxml--AKT1
Caption: hot spots of 48 tumour-relevant genes, were used to capture the regions of interest (**Table 2**)  Genes included in the TruSeq Amplicon-Cancer Panel (Illumina)FGFR2IDH1MPLRB1VHL
Genes (5): SMAD4, NPM1, FLT3, JAK3, CTNNB1

Column: bjc2015397a.nxml--ALK
Caption: hot spots of 48 tumour-relevant genes, were used to capture the regions of interest (**Table 2**)  Genes included in the TruSeq Amplicon-Cancer Panel (Illumina)FGFR2IDH1MPLRB1VHL
Genes (5): GNA11, NRAS, KDR, EGFR, SMARCB1

Column: bjc2015397a.nxml--APC
Caption: hot spots of 48 tumour-relevant genes, were used to capture the regions of interest (**Table 2**)  Genes included in the TruSeq Amplicon-Cancer Panel (Illumina)FGFR2IDH1MPLRB1VHL
Genes (5): ERBB2, KIT, GNAQ, SMO, PDGFRA

Column: bjc2015397a.nxml--ATM
Caption: hot spots of 48 tumour-relevant genes, were used to capture the regions of interest (**Table 2**)  Genes included in the TruSeq Amplicon-Cancer Panel (Illumina)FGFR2IDH1MPLRB1VHL
Genes (5): KRAS, PIK3CA, ERBB4, GNAS, SRC

Column: bjc2015397a.nxml--BRAF
Caption: hot spots of 48 tumour-relevant genes, were used to capture the regions of interest (**Table 2**)  Genes included in the TruSeq Amplicon-Cancer Panel (Illumina)FGFR2IDH1MPLRB1VHL
Genes (5): PTEN, MET, STK11, FBXW7, HNF1A

Column: bjc2015397a.nxml--CDH1
Caption: hot spots of 48 tumour-relevant genes, were used to capture the regions of interest (**Table 2**)  Genes included in the TruSeq Amplicon-Cancer Panel (Illumina)FGFR2IDH1MPLRB1VHL
Genes (5): PTPN11, MLH1, HRAS, TP53, FGFR1

Column: bjc2015397a.nxml--CDKN2A
Caption: hot spots of 48 tumour-relevant genes, were used to capture the regions of interest (**Table 2**)  Genes included in the TruSeq Amplicon-Cancer Panel (Illumina)FGFR2IDH1MPLRB1VHL
Genes (5): IDH1, FGFR2, VHL, MPL, RB1

Column: bjc2015397x2.docx-1-Gene
Caption: Click here for additional data file
Genes (29): EGFR, ERBB4, ALK, BRAF, ATM, SMARCB1, APC, RB1, VHL, MET, FGFR1, TP53, FGFR2, SMO, JAK3, SMAD4, GNAS, ERBB2, KIT, PDGFRA, KRAS, RET, IDH1, ABL1, KDR, PIK3CA, HNF1A, PTEN, NRAS
